Paper: PMC8648446
Gene lists read by software from the paper's tables and supplementary files (Rummagene). Names were converted to human gene symbols, whatever the organism studied; row order is not kept.

Column: ECAM2021-5773802.nxml--Targets
Caption: the common targets' and pathways' information, an arsenic trioxide-target-pathway-HCC network was constructed by Cytoscape 3.2.**1**  Network topology analysis of targets (top 20 of degree)AKT1RAF1RELARPS6KB1TP53PTENVEGFACASP3PTGS2BCL2CASP9CDK2RAC1BCL2L1GSK-3BSIRT1PPARGJAK2MMP9HNF4A
Genes (19): BCL2L1 CDK2 PPARG HNF4A TP53 BCL2 VEGFA SIRT1 RAF1 CASP3 CASP9 RAC1 PTGS2 JAK2 RELA PTEN MMP9 RPS6KB1 AKT1
